Paper: PMC9097845
Source: Rummagene, which extracts columns of genes from supplementary tables. Genes are given as human symbols even where the study used another organism, and not in the table's order.

Column: JCMM-26-2947-s003.docx-0-Name
Caption: NF‐κB was found to be likely to bind with the promoter of FTH1 (Table **S2**)  Table S2  Click here for additional data file
Genes (5): NFKB2 REL NFKB1 RELA RELB
